Paper: PMC6147035
Source: Rummagene, which extracts columns of genes from supplementary tables. Genes are given as human symbols even where the study used another organism, and not in the table's order.

Column: 12920_2018_403_MOESM1_ESM.xls-IDCvsDCIS-Unnamed_1
Caption: WG-DASL analysis in the **1**  WG-DASL analysis resulted in 1784 transcripts that were differentially expressed between DCIS and IBC in the FFPE breast cancer tissue samples (P < 0.05). (XLS 193 kb)
Genes (1626): PAK5, GPR37L1, CUX2, SH2D3C, ZNF384, FAM163B, SEC14L1, C1QTNF5, CYP2S1, CLDN9, CT47A6, CETP, DEPDC7, P3H4, ALOX5AP, ABCA4, AMBP, HCRTR2, CSAG2, GABRA5, LY6G5B, DEFB107A, UBE2C, PJA1, VCAM1, LILRA5, MRPL16, CYP4F3, BAZ2A, CD34, INS-IGF2, SLC25A1, EXTL2, KIFC3, CXCL1, NECAP2, KLK12, CERK, ZNF322, KHDC3L, ZIK1, ELP4, NCAPG2, HLA-DQB1, LILRB5, ETS1, SAMD4A, BTBD7, DNMT3B, C3, EFNA5, TMEM255B, TUBA8, PRMT2, VENTX, DPYSL4, PKP1, LY86, ZDHHC13, IGFBP3, DHX36, ARMC6, CELF3, MMP13, SH3KBP1, MATK, APOH, MROH9, ZNF706, CPNE8, BRAF, LMBRD1, FTSJ3, HHIP, FERMT3, KIAA0319L, MICALL2, GDF7, DST, CLDN1, ALYREF, GZMH, NIBAN1, YTHDF1, SNAI2, TNFRSF1B, CFTR, LYPLA1, ALDH5A1, ACD, SNAP25, ZDHHC17, CRLF3, GLO1, XKR8, ALDH1A3, DIO1, FGF11, IQSEC3, PARD3B, NLRP1, ALDH1A2, PIGF, TLCD1, CACNG2, IFT70A, SQLE, CDKN2A, FOXB2, FBLN1, CYP2U1, DDX19A, CFH, DMD, SETMAR, HPGD, KDM4D, LCE1E, XPNPEP3, MYOG, EHD2, TFDP3, WASF3, EID2B, AGER, PHF7, ASPN, PTDSS1, KLK7, ZNF829, RASSF4, MFAP4, CASP4, DCN, NID2, ADH1A, NUDT1, ALPK2, CBX2, TIMP4, LSM8, IFNA1, NKX3-2, SI, HCRT, MAGEB6, POLR2L, XDH, FILIP1L, MNDA, PARVG, PHYHIPL, LAIR1, NLRP3, ZNF423, EMID1, TRMT9B, ARMC10, LUM, MAP1LC3A, RGS2, CYP4B1, MYD88, GYPC, PRND, PILRA, TAS2R14, LRRC20, WDR13, NRF1, KIAA1549L, BCL11A, ST6GAL2, RAB28, ABCC5, CALCA, MYO7B, ADAM19, ZNF92, PRELID3A, SCML2, REG1A, GRM2, KRT14, DEFB129, UTP14A, FPR3, ADAMTS2, RAPGEF6, DNER, FRG2, HEMK1, FSAF1, IGFBP1, PAEP, SPARC, MAG, TASL, ANKRA2, INKA2, IGFBP7, LOXHD1, MANEAL, SLC27A6, PGBD3, OMD, KRR1, FEZF2, PLTP, ZNF91, HIC1, DHX57, MEFV, CAVIN2, HSPB6, PTPN6, TTLL1, KCNK18, NMNAT2, SERPINF1, CT47A7, LIFR, SENP7, ITM2A, LAMC1, HEMGN, NHEJ1, RGS8, IPO4, PARP10, CYTH4, HSD3B7, SLC38A12, TSPAN18, HTRA1, MAP2K3, OR8U3, HLA-DRB4, MLLT11, OR4K13, PLEKHB2, COX8C, JAM3, FUZ, OR6N2, LRRC23, RNASE1, LAIR2, ZSWIM3, CBLL2, LCE1D, SHOX2, SH3BP5, EMILIN1, SIRT5, MTFR1, LRRC17, SRGN, WWC2, PCOLCE, PPP2R2B, DHX30, RELT, WDR74, GBA3, POC5, BTBD3, GON7, KRTAP4-1, MROH8, CD248, BPI, PRC1, COL9A1, THRB, BASP1, ZDHHC9, NOS2, ZEB1, CBX1, KIF26B, SLC6A1, INSC, ARRDC1, PRR7, TRAPPC10, TMUB2, WDR41, TMEM170A, HTRA2, MRPS35, TRIM16, ANKRD1, ADAM8, ARK2N, YBEY, KCMF1, CD4, FBXO5, SLITRK2, PPP4R3C, COL4A2, PHAX, UBASH3B, ART5, GPR65, RORB, FOXI1, SCN3B, IDH3G, GJB7, COL3A1, POMC, CST9, AGAP1, VWF, DHTKD1, LRP1, MMP28, COXFA4L3, EDNRB, RASIP1, GSTT2, TM4SF20, UQCRB, HS3ST4, IGF2BP3, ESRRA, PCGF3, PDZK1, ZNF268, LIMK2, MANBAL, ATP6V0A4, PTPN12, TP53BP1, DACT3, GLI1, NANP, GRB14, SLC60A2, DMXL2, CDC14B, MED13, SLC28A3, RFPL4B, RPS6KC1, GNG2, EP400, NDN, OR2T33, DDI1, BAGE5, MTUS2, COL1A2, MIA2, KPRP, REG3G, ARAF, IL1RAPL2, LRRC1, BTN1A1, MDK, CCDC124, MYL9, PRRX2, WDR86, PTPN13, OR5H14, OTOF, FAM110A, PDE8B, HUWE1, TFPI, MEAK7, PRDM2, ZFP64, TPD52L3, RFXAP, ITGAL, OR6K2, HELZ2, MAPK8IP2, SULF2, ECM1, ADPRHL1, TRMT2A, SULT1A3, CSN1S1, DPEP2, SLA, SIKE1, COMMD2, SPAG11A, LGSN, PDPN, CD68, CCDC34, PFN3, NEK10, PIP5K1A, ZNF414, SCAND1, IGLL1, AKR1C4, PTGFR, BBLN, EXOC2, KIF19, MAGEB3, HLA-DPB1, CBY1, OR13G1, ARHGAP9, ALB, SOX18, B3GALNT1, GAGE1, CTHRC1, NEIL3, REG3A, PTDSS2, AFF3, REPS2, SMAD6, PCP4, RPL32, TOP1, POU6F2, CERS5, COL4A3, TXNL4A, HAS3, PTGIS, MRS2, NEUROG3, CLIP1, PODXL, OR51I2, WNT8A, CD37, MTIF2, KCNK9, CFAP57, CLEC7A, COL5A2, CDH2, CHST6, TRMT5, BMP1, TRIM47, GUCY2C, OR2T8, ORC3, CYP3A7, ALDH6A1, THSD4, ANKRD49, H1-5, GGA1, TIGD1, CLDN5, RIPOR2, GPRIN3, DEFB127, THBS2, ZNF367, OSCP1, HBD, TMEM102, HAO1, PTPN5, PMEPA1, EEF1AKMT3, HLA-DRB3, GINS1, APBB1, OR2K2, LBH, RUFY1, COL13A1, HDGFL1, GAL3ST1, UGT2B4, DEAF1, SH3PXD2A, SLCO2A1, KRTAP5-2, FADS6, MYNN, BRF1, DNASE1L1, TMEM81, PVRIG, SCG5, COL11A1, FAXC, VPS52, LIN7A, POMT1, ITGA5, TNRC6B, USP12, GKAP1, MOCS1, EPHX1, ADAM22, TMEM134, SLC1A3, GRB10, PRKN, INTU, NLRP13, TAF5L, DEFA6, PIK3C3, SIAH2, NRARP, PCDH7, PPAN, RNF180, EDIL3, C1QTNF6, OR2T1, WDFY3, MAP3K8, ITGBL1, NBL1, TRIM22, MFAP5, ANKRD34B, ICAM1, AFG1L, GSPT1, STAP2, PNMA3, CLDN18, CSDC2, IL22RA2, DVL3, DNAAF4, FAM171B, LRRC34, KCTD12, GLIPR1L2, POGZ, POMP, OR52A5, OTUD4, LIN28A, TP53AIP1, ZNF112, IAPP, CD86, MIB2, CTR9, LYPD6, PI4K2B, OPN1SW, OR2A7, ITIH4, ZNF683, TPH1, SRPX2, PRM1, RASSF9, MYO18A, SNX15, REG4, LBP, TMLHE, GALP, ARSK, SFRP4, GDF1, CDH11, INSYN2A, COL4A1, LTBP3, PMS2, APBA3, FAP, AUH, NFKB2, LCK, OGDH, ALS2CL, DENND2B, COPS2, HECTD2, DACT1, ARHGAP4, MUC4, COL6A1, CXXC5, PRP4K, H2BC13, TBC1D32, SMOX, ICA1L, IFT81, GCGR, MMP11, ITPRID1, CRLS1, CCDC24, EGLN2, PITX3, COPZ2, ABCB5, OR10H1, NUDT11, ATP7A, KIDINS220, PITX2, VAV3, MT1HL1, LTB, ERI3, SYNGR2, OR4S1, ANGPTL2, NCOA2, ZFYVE1, ALG13, COL8A1, F2RL2, ADGRF5, BIVM, C19orf12, TNFRSF4, CCN4, COL8A2, DYRK2, RHAG, HEYL, PDE6G, GSTK1, PTPRT, CNN2, OR5H1, GNAS, HBZ, SET, KRT33B, SRP68, CLDN16, MYBPC3, CD38, PRSS27, RASGRF2, COL6A3, FITM1, NR4A2, LPCAT4, HAGHL, NUDT22, RAD51, PCDH18, ZSCAN16, RBM4B, TOMM20L, CD1D, PIGY, GPR158, EXPH5, NR4A3, RACGAP1, TAF1A, GYPE, LRIF1, LRRC57, LILRA2, RARRES1, DSEL, EVI2B, HMGCLL1, ARHGAP30, SNRPB, GHRL, TUSC1, ABTB3, GPC5, PDZD9, CPLANE1, TBC1D10C, CCDC102A, NOX4, KNG1, LENG1, TINF2, BMP2, STX18, MED14, OR5T3, DOCK10, IRX1, PPIA, TPTE2, CTLA4, COL5A1, CMTM1, CNOT1, ZFP30, SLAMF6, C1QC, CCL28, OR9G9, RFK, GIT2, GFRAL, DCPH1, NUDT15, PGM3, LYL1, LTK, LHX3, AREG, FMO4, SMARCB1, FGF9, CIITA, AGL, ENTPD8, SIGLEC5, SP3, AKNAD1, OSGEPL1, AIF1, OSBPL10, SLCO4C1, TMEM255A, GHRHR, PIH1D2, PLEK, CCDC32, GTPBP1, AARSD1, TBXT, SOX2, HBB, RTN4IP1, IL32, COQ3, CDK3, PIGP, FBXW8, SOX5, SACK1D, CARD11, CLEC2D, PCDHB2, SEMA3A, COL6A2, SDS, CCDC80, LRRC15, CAVIN4, APOA4, SERPINE2, FABP2, OR10G4, EGR2, GREM1, KCNH2, TTC33, RAG1, POTEB, UGT1A6, METTL17, MFNG, SLC22A15, DCAF4L2, KANK1, ZNF189, VCAN, KLHL31, TEX11, CD160, PRRX1, KIAA0408, SLC1A4, APLNR, PYHIN1, CCR5, AJAP1, EHMT2, UPK3B, NXPH1, OR8U1, CAMK2D, HHIPL1, ABCA8, PODN, CHRM2, VGF, ANKRD28, SYN3, PPA2, TCEANC2, RARB, TOX2, IGFBP6, RIOK1, PSMD4, ATG16L2, FBXO4, VPS50, LPGAT1, XPO7, CA1, COL5A3, BET1, AKT3, NETO1, LSR, SLC2A12, TSHZ3, CARD6, LAMA1, VLDLR, VPS16, GIMAP6, PARVB, AMN1, IL12RB1, KRT3, CAPG, SLC15A2, PIGK, RYK, GIMAP4, PCDH15, PHF3, PODXL2, DISC1, TMEM87B, SERPING1, ADH6, NCF4, GRIN2C, ID1, SORT1, C5AR1, DDIAS, INTS13, PPP1CA, BANF2, GLIPR2, ZNF134, F7, OR51G2, FAS, AQP12A, PSRC1, KRTAP11-1, RAB39B, PXDNL, TNFSF11, SYPL1, DUSP9, GCNT2, IL21R, VSIG1, CDCP1, SNX21, DYNC1I1, SPATA22, EXOC5, AGPAT3, OR8J3, SLC26A1, HACL2, OPA3, INTS11, PPAT, OLFML2B, CFAP251, SYNM, GRP, LIM2, STIMATE, ZFP37, ASXL2, LCE3A, NECAB1, HEY2, FGD4, ESAM, SLC2A2, KLHL38, TSC22D1, TAS2R31, GPHA2, CD3D, N4BP3, CATSPERT, ZBTB41, SEMA6D, PAX2, COIL, MATN4, KIF21B, PALS1, UNC93B1, SLC4A1AP, SYNE1, FMNL3, CLDN19, MLXIPL, GSTA1, TYR, PTCD2, SNTA1, ADAMTSL2, P2RY13, GRM5, GALNT11, FCN3, OGN, KRT16, C1QTNF1, TRNAU1AP, KRT82, SPRY4, CA4, INTS6L, CXorf58, ZNF678, ADGRL2, NINJ2, BABAM2, DUS1L, OR14A16, OR4Q3, UBE2J2, SCLY, GPS1, APOL3, SUPV3L1, ADAMTS4, DSCAM, GNG11, VASP, AASDHPPT, N4BP2L1, ACTL7A, HOXA1, TIMM8A, MICU1, INHBA, CDC14A, L1CAM, FBLN2, CACNG5, ADH1C, TTLL4, LAT, GRIK3, UBE4A, RASSF6, FASTKD1, PMP22, PANK1, RECQL5, TAB1, CA8, AKAP7, GLRX3, PPP1R14C, ADAP2, SCAMP2, ZMYND12, DTD2, GINM1, ABCG4, AFAP1L2, CPT1A, SLC22A7, ST8SIA4, PCDHA10, TMEM107, ADAM12, HAVCR2, TNFSF13B, CD48, ANKRD34A, BTRC, HDAC7, MYOM1, ZDHHC20, CD300LB, PLA2G2E, PTPRO, DOK3, LCP2, OR12D2, SLC13A4, SEMA7A, DDX53, TXK, S100A8, ALG2, EEF2KMT, FAM81B, CACNB2, DACT2, RECK, CHSY3, RUNX1, OR10G8, CT47A1, H1-10, SMC1B, TMEM196, CDC42EP1, KANK4, OR2C3, KCNG4, GPBAR1, HRNR, SLC22A11, ACSF3, CTAG1B, C4BPB, CREB5, LY6H, OR52E2, TRIM15, NKTR, SLC34A2, ST7L, SLC4A10, EMILIN2, RPL34, CCL11, KLC4, ARGFX, OPA1, LGALS4, KCTD14, PITPNM2, AFM, SMPD1, SCARF2, GPHRA, CCL4L1, SAA1, HNRNPA1, GOLT1B, EIF5, ZNF555, GAS2L3, LRRC25, PDLIM7, PIAS2, REC8, AJUBA, AP2M1, CR2, MUC7, TFE3, MUCL1, VEGFD, GRAP, ZNF311, SUSD4, CAVIN3, DPYSL3, TMCO4, IFNA10, MUTYH, SPHK1, IKZF1, XYLT1, FBN1, SULF1, AKR1C8, APOE, ELP5, ERLIN1, FTSJ1, SAMD5, ZNF521, ZBTB7A, GPNMB, EPDR1, C1QTNF4, DAB1, GBP5, PLD3, GALK2, EXOC3L4, TRIM60, KRTAP13-4, PALM2AKAP2, MAP1B, C1orf162, ZNF280A, ROR2, NLK, FAM194C, FNDC1, DDX25, SCD, SERPINA11, LRP11, BTK, SLC2A9, PCDH17, FN1, MXRA5, XCL1, SLC43A2, BGN, MALL, PLA2G12B, CALML4, HLTF, NOA1, HEATR5B, TCIM, LLGL2, C2CD4B, GOSR1, SPRYD7, MEDAG, CELF2, ATAD2, CHST13, LST1, RTN3, LRRC19, PDGFRB, ZKSCAN7, NBEA, HS6ST2, CRYAB, ZNF677, CHRNB3, PCBP3, HSF5, TARS1, MBOAT7, TMPRSS3, SLC35B2, AMZ1, TRIO, RUNX2, SLC47A1, GNG4, NCOA1, RCN3, TRIM6-TRIM34, GTF2A1, ANKRD30A, SCN4B, KRTAP4-7, COL12A1, PTGS1, FST, ECM2, COL18A1, MRC1, MEST, SRPK2, ITGB2, ACTG2, GAS1, PAX3, CATSPERG, PGM2, LY96, ARL4D, DSN1, TMEM182, BET1L, HYAL1, PIK3C2A, PGAP1, LRRC32, SPSB1, ZNF780B, OLFML1, SEPSECS, NCF1, SUSD6, DNA2, SLCO6A1, TUBGCP6, AGPAT1, TPPP3, SLC26A9, MCHR1, TSPO2, PRB4, SLC3A2, CARMIL1, TRAF3, HMCES, OPRM1, DLL4, KRT17, TMEM209, GCM2, NRG2, ASCL1, NIPSNAP1, METTL2A, NOBOX, GAGE4, MCHR2, NRG1, MRC2, TLX2, OR4C6, MS4A10, QRSL1, OPN3, OSTM1, EXOC3L2, ITGAX, ZNF470, NANOS2, KCTD16, PCK1, FSCN1, MET, KCNH4, MT1B, TMEM123, NKX2-8, APOBR, ZDHHC16, TMEM74, PDIA3, PIP4K2A, RASSF2, SYNDIG1, FAM3B, DLX1, CAV3, RAB14, CSNK2A1, DIAPH3, OR9A4, RNF212, EXOC6, ATP2A1, FASTKD2, OR4D5, SSX4B, KIRREL1, MYO5B, PGCKA1, HMMR, MFAP2, GPHN, SQOR, PPIL2, TNS1, PKP3, HS3ST3A1, PHYHIP, NMRK1, ARID5B, WFDC13, LPAR6, ARHGAP22, SGCZ, IL22RA1, SLC15A3, ASB11, PDGFRA, ALKBH2, SP140, STMN1, CCDC54, MC2R, ABCG2, ELAVL2, SV2A, NUP37, NEBL, BMP6, XPOT, LMX1A, CFAP65, PTH1R, P3H2, BRWD1, NOL8, CLRN1, IL17RC, CLCC1, PLEKHO2, ADARB1, FHDC1, ZNF675, CSHL1, ARRDC5, MARK2, FNTB, GTF2A1L, ZBTB11, RPGRIP1L, DMKN, EXOC8, TRIM43, GPR162, TSGA10, TSC2, NFKBID, CD300LF, GRTP1, SCN1B, SFXN4, IL20RB, TRMT1L, ERRFI1, MCMDC2, FLRT3, PLA2G4F, ARHGAP24, PLAUR, IRAK4, MRPS30, PGBD5, CCDC66, FBP2, CARF, SCARF1, PPP2R5B, PGLYRP3, CSNK1G3, GPR34, CAP1, RASGEF1A, SMC5, ANTXR1, TMPRSS9, CALN1, HNF1B, TECTB, HOXA13, DSG1, MARVELD2, CHST1, PLA2G2A, STAP1, DUSP2, KLC2, SOAT2, PRSS1, AGBL4, REPS1, AXL, CSPG4, MSR1, YDJC, GJA5, KIN, RGPD1, RGS17, TFRC, OR13D1, CEL, PUS7L, IL26, EHHADH, EYA2, CRIPTO3, CCDC136, TRMT10B, TMED8, CGA, KERA, HPS5, NR5A2, TNIP3, COMP, TMEM237, SELPLG, DDX24, SLC4A8, RASGRP2, CYTH3, OR13C9, DNAH8, NDUFS4, PCDHGA4, PPM1D, ARHGEF3, CRB3, USP16, POT1, FOXH1, OR2L3, VSIR, B3GALT5, LSP1, POLR2J3, NUAK1, PKMYT1, SAYSD1, AHCTF1, TGM2, CA2, TTC29, CLTC, NUDT16, MYO7A, ZNF649, RASAL2, FCMR, GIPR, PLD5, LTV1, SYNPR, CAPN10, LMLN, AQP6, MS4A4A, COL16A1, FMR1, RFX2, ZAR1, GOLT1A, PRLR, NLE1, IL18BP, MOB3C, C16orf86, NPAP1, SLC16A1, REEP3, COPG2, BACH1, ELMO1, CNPY4, NTS, CSF1R, RENBP, THOC6, ZNF599, SSMEM1, CSMD2, C4orf17, SAMD14, GPR143, CILP, LHX9, ZNF436, LOXL1, CPLX1, FBLN5, SSX2, DHRS12, OR2L13, ZNF438, ESRRG, FGG, CEP57, SLC35A2, PHF14, ZFP42, CD74, LUZP1, RAD23B, GRIK1, THY1, ANAPC7, RAB23, CXCL9, CD79B, POSTN, PRKCD, SLC24A5, SAP30BP, C10orf62, NIPAL1, SAXO2, LRBA, PCCA, CHP2, CAST, COL7A1, CDC73, MMP24, ANKRD35, MAGEE1, ZWILCH, NPBWR2, CPXM1, RAB22A, GAS7, PDE4DIP, SLCO1A2, TADA3, TMEM158, ENPP5, SP2, ELAVL3, RNFT2, CACNA2D2, LILRB4, PARG, SYT11, OR2A14, ZIM2, TCEAL5, TBC1D22A, SLC38A6, ABCA2, SLC9C1, MECR, RNF19A, PCDHGB6, EREG, TIRAP, CEP19, CAB39L, CEMIP, BDNF, LRRN1, PRTFDC1, MEI1, GAL3ST2, C1R, ROBO3, SIX2, PHF19, FAM135A, H3C2, CGB2, TBC1D2B, ACSL5, DPYD, PLCB1, TIE1, SPI1, KRT4, EFCAB6, BRF2, KLRF1, FAM181A, TGFB1I1, RAB3IL1, TMEM147, OR1L3, PLPP2, OLFM4, UBALD2, ISLR, MANBA, OR8I2, CDON, NLRX1, BTN3A1, AEBP1, EFEMP2, APOC2, NME7, DDX11, SEBOX, TENM1, PDCL2, VASH1, RFC1, HLA-DRA, RAB11FIP4, TMEM204, COL1A1, FGA, KLHL23, AR, FIBIN, SKA3, IFFO1, BEND3, CTSW, GJC1, SEMA6B, RBFOX1, CCNYL1, RPL27A, HOXB8, GCHFR, SOX10, CSRP3, PDK2, KRTAP19-3, AQP10, GTF2IRD1, INAVA, EPB41L2, CLEC14A, MCTP1, CCDC138, KLK4, TLK2, PCDHA13, SEC61G, ABCA5, HLA-DQB2, SLC27A2, CD247, CCT5, TEX35, ISCA1, TIMP2, MXRA7, KCNJ1, ITGA11, AMD1, ESRP2, OR52I2, SLC25A15, ALLC, HEXB, MARCHF2, TSPEAR, HAO2, MFSD8, SPRR2A, ZMYND15

Column: 12920_2018_403_MOESM2_ESM.xls-overlapping_genes-Unnamed_1; 12920_2018_403_MOESM2_ESM.xls-overlapping_genes-Unnamed_5
Caption: Comparison of them with the differentially expressed transcripts from the fresh frozen investigation left 1**2**  Overlapping genes, Description: Comparison of WG-DASL results with the data from the FF investigation. 124 of the transcripts were found to show differential expression in both investigations (P < 0.05). (XLS 41 kb)
Genes (123): COL4A1, GREM1, EVI2B, MFAP2, CCN4, COL6A1, PRRX1, COMP, SULF1, SRPX2, ECM2, COL4A2, OLFML2B, IGFBP7, CAVIN3, SLC27A2, SORT1, AEBP1, LUM, HLA-DQB2, LRRC15, IFFO1, CELF2, NDN, SPHK1, COL6A3, ADAM12, THY1, HLA-DQB1, COPZ2, COL1A2, SLC1A4, CD74, DPYSL3, LRRC17, MS4A4A, ANGPTL2, POSTN, EFEMP2, GRB14, RGS2, JAM3, ASPN, MFAP5, CILP, SERPING1, CEMIP, ADAM19, KRT14, KCTD12, OLFML1, ACTG2, IGFBP3, FN1, LCP2, OPN3, AREG, MMP13, GIMAP6, NOX4, HLA-DRA, APOE, DST, RECK, COL16A1, MRC2, LAMC1, SERPINF1, SNAI2, SERPINE2, FAS, BGN, DCN, NBL1, TGFB1I1, MRPS30, LOXL1, TMEM204, AXL, LY96, FBN1, COL11A1, ADGRF5, DACT1, GPR65, ITGBL1, DPYD, COL5A2, FBLN2, COL8A2, SPARC, INHBA, TRIM22, GAS1, MSR1, COL5A1, LRBA, PLAUR, PDGFRA, COL6A2, HLA-DRB4, MMP11, C1R, THBS2, FAP, VAV3, MAP1B, MYL9, COL3A1, GPNMB, ATP6V0A4, TGM2, GIMAP4, CLEC7A, RASSF2, COL1A1, SHOX2, NID2, CDH11, PDGFRB, MNDA, ISLR, MDK

Column: 12920_2018_Article_403.nxml--Gene
Caption: WG-DASL analysis in the 15 FFPE test set DCIS/IBC samples revealed 178**4**  Selected candidate genes for validation using qPCR. The progression-associated genes were identified after analysis of the fresh frozen investigation and are significantly differentially expressed between DCIS and IBC of the same tumours. Six of them are also differentially expressed between DCIS and IBC of the investigated FFPE tumours. The differential expressions of COL10A1 of SULF1 are almost significant. Differential expression of PLEKHC1 could not be verifiedGeneCOL10A1MMP11COL11A1THBS2CSPG2GREM1SULF1PLEKHC1KRT14
Genes (12): THBS2, SULF1, MMP11, FERMT2, GREM1, COL11A1, YWHAZ, COL10A1, ACTB, GAPDH, VCAN, KRT14

Column: 12920_2018_Article_403.nxml--Unnamed_0
Genes (9): VCAN, THBS2, FERMT2, COL11A1, GREM1, COL10A1, MMP11, KRT14, SULF1
